Paper: PMC8376797
Gene lists read by software from the paper's tables and supplementary files (Rummagene). Names were converted to human gene symbols, whatever the organism studied; row order is not kept.

Column: v1.xml-Table_2-Unnamed_0
Genes (11): CYP3A7 CYP1A2 CYP2A6 CYP2E1 CYP2D6 CYP3A4 CYP2C8 CYP2C9 CYP2B6 CYP2C19 CYP3A5

Column: v1.xml-Table_3-Unnamed_0
Genes (8): ARNT AHR NR1I2 PPARA HNF4A FOXA2 RXRA NR1I3

Column: v1.xml-Table_4-Unnamed_0; v1.xml-Table_5-Unnamed_0
Genes (12): CYP2E1 CYP2C8 CYP2C9 CYP2A6 CYP2B6 CYP3A4 CYP2C19 CYP1A1 CYP1A2 CYP3A7 CYP3A5 CYP2D6

Column: v1.xml-Table_4-Predictors
Genes (6): FOXA2 NR1I2 HNF4A NR1I3 RXRA AHR

Column: v1.xml-Table_5-Predictors
Genes (7): HNF4A AHR ESR1 NR1I2 NR1I3 RXRA FOXA2
